Source: Rummagene, which extracts columns of genes from supplementary tables. Genes are given as human symbols even where the study used another organism, and not in the table's order.

Genes (70): ST3GAL5, B4GALNT1, MAGEA10, FOLH1, MAGEB1, MITF, CHI3L2, SYCP1, CT45A1, CSAG2, ERBB2, STAG2, IGF2BP3, WT1, GRIN2A, MUC1, IL13RA2, CTAG1B, GPC3, MLANA, MAGEB2, MAGEB3, MAGEA2, ERBB4, SSX3, PTPRZ1, MAGEA1, TNC, MAGEA4, BCAN, KDR, KIF20A, SPANXA1, SOX10, TYR, MAGEA8, MAGEA11, MAGEA3, CTAG2, TG, CT55, GAGE4, TKTL1, PRAME, FABP7, SAGE1, GAGE1, POTEF, SPANXN3, MAGEC2, TSPY1, MAGEC1, MAGEA12, GRM3, GTF2A1, AURKB, MAGEA9, CEACAM5, NRCAM, PMEL, TYRP1, CSPG4, CTCFL, ST8SIA1, PSCA, MAGEB6, SSX1, SSX2, MSLN, DCT
Column: v1.xml-Table_2-Gene

Genes (16): PRAME, MAGEA3, KIF20A, SOX10, MAGEC1, PTPRZ1, IL13RA2, MAGEC2, ST3GAL5, AURKB, MITF, CSAG2, MAGEA2, CSPG4, IGF2BP3, GAGE1
Column: v1.xml-Table_3-Gene

Paper: PMC3778100
